Paper: PMC11027394
Gene lists read by software from the paper's tables and supplementary files (Rummagene). Names were converted to human gene symbols, whatever the organism studied; row order is not kept.

Column: 13023_2024_Article_3171.nxml-Table_2-Gene
Genes (6): FGFR1, ANOS1, SRA1, CHD7, IGSF10, WDR11
